Paper: PMC3065271
Gene lists read by software from the paper's tables and supplementary files (Rummagene). Names were converted to human gene symbols, whatever the organism studied; row order is not kept.

Column: bjc201131x3.doc-0-Official_Symbol
Caption: Click here for additional data file
Genes (10): CAV1 CYP24A1 ETV4 HMMR MAP4K4 NECTIN3 NR2F1 NT5E RASA1 TMPRSS15

Column: bjc201131x2.doc-0-Official_Symbol
Caption: Click here for additional data file
Genes (10): ALDH1A1 BHLHE41 CD82 CDH1 CDKN1A DMBT1 GCNT3 HPGD LGALS4 TM4SF4
